Paper: PMC8542372
Gene lists read by software from the paper's tables and supplementary files (Rummagene). Names were converted to human gene symbols, whatever the organism studied; row order is not kept.

Column: peerj-09-12257-s001.xlsx-Sheet1-gene
Caption: which, the upregulated DEGGs were 249, and the down-regulated DEGGs were 20 (Fig. 1A, **Table S1**)  The DEGGs between LUAD and normal tissues  Click here for additional data file
Genes (264): SKA3 TBX10 MAD2L1 PRR11 POMK EXO1 FOXI3 PLK4 ZP3 CABYR MND1 ZNF850 RIBC1 NTNG1 WDR62 CHST4 GINS2 ANKRD61 QRFPR NPW ASPM PRR19 NEIL3 SYCE2 CDC25A SCML2 DNMT3B DSCC1 ZNF322 MIXL1 PIP5KL1 NEK2 H4C16 SLC52A1 IGF2BP1 MMS22L DNAJC5B ANO2 NDC80 CHEK1 ORC6 WDR76 C5orf34 H4C3 SASS6 MAB21L3 HYAL4 COL10A1 TICRR KCNV2 DNA2 STIL DNAI4 KIF20B CRLF2 DEPDC1 DAZL SPC24 STEAP1B GPR39 AKR1B15 UMODL1 POLE2 UTF1 CHRNA5 AKR1E2 RBL1 GTSE1 POC1A CDKN3 PIWIL1 KLHL35 BRCA1 SPINK2 CHRNB4 GAPDHS TAF1A PARS2 ZYG11A HJURP FOXH1 F2RL2 SPDYA MTFR2 QTGAL H2BC17 H2AC17 H1-4 BFSP2 CKAP2L CMTM1 NRG1 CENPI TRIM59 H3C6 BRME1 H4C9 HMMR CST2 KCNMB2 LEMD1 NLRP7 SRSF12 ADAMTS12 SHCBP1 TRAIP ZNF681 ZNF93 PCDHB2 ATAD5 SP8 NUF2 UHRF1 ZNF367 FAM24B BUB1 CEP72 TNFSF4 TBC1D7 MCM8 TET1 IL23A OAZ3 CDC6 ZNF572 PPIL6 PRELID2 DEPDC1B CENPF ARHGAP11A NPPC APOBEC3B AUNIP POLR1G CENPA WDHD1 ZWILCH SPDYE1 ORC1 COX6B2 RIPPLY3 BORA TDRD5 TSACC TTK CLSPN MAEL LYG2 C6orf52 EDARADD NCAPG2 FIRRM IGF2BP3 SPDYC H1-5 ST8SIA6 SKA1 CST1 MCM10 CDCA2 KHDC1L SUMO4 E2F7 E2F8 DUS4L DRC2 ZNF233 PRAME KREMEN2 KIF15 KIF18A LIM2 CCL22 TTF2 L1TD1 H3C2 GINS1 CENPE FAM124B FGF19 NOPCHAP1 NCAPH H2BC9 KNOP1 LRRTM4 CENPK TRIP13 CLDN6 OIP5 CD101 BLM BRDT BRIP1 DNAJB13 ZNF229 TRIM71 CDC25C ERCC6L SLC2A14 FAM111B ZNF124 GET4 CHAC2 FOXP3 ZBED6 IL4I1 LIN28A AURKA CNGA1 ZNF714 ZSCAN2 IGSF23 TIMM8A RAD54L ZNF485 ZNF280B NKX1-2 GBX2 PROKR1 SPC25 GEN1 CBX2 ZFP69B BCL2L14 FANCA RAD51AP1 NPIPB4 SUV39H2 TDRD12 XRCC2 H2AC13 DTL RGR PAEP CENPL ALG10 CDC45 ZNF695 GINS4 FANCB HROB CRACD WNK3 CHODL ESCO2 KIF25 WNT7A RAD51 EME1 HORMAD1 DMRT1 PARPBP B3GNT4 SCT CCDC18 LCOR MEX3A GPR143 KIF14 NANOS1 DLGAP5 UFSP1 KIF4A CD70
